Paper: PMC12511201
Source: Rummagene, which extracts columns of genes from supplementary tables. Genes are given as human symbols even where the study used another organism, and not in the table's order.

Column: 12035_2025_5180_MOESM2_ESM.docx-1-Gene
Genes (9): MRC1 IL6 IL4 GAPDH CD86 IL10 GPR180 CD163 ID1
